Source: Rummagene, which extracts columns of genes from supplementary tables. Genes are given as human symbols even where the study used another organism, and not in the table's order.

Genes (16): ENTPD1, NT5E, P2RX1, P2RX2, P2RX3, P2RX4, P2RX5, P2RX6, P2RX7, P2RY1, P2RY12, P2RY13, P2RY14, P2RY2, P2RY4, P2RY6
Column: 12015_2024_Article_10716.nxml-Table_1-Human_gene

Genes (17): ENTPD1, NT5E, P2RX1, P2RX2, P2RX3, P2RX4, P2RX5, P2RX6, P2RX7, P2RY1, P2RY10, P2RY12, P2RY13, P2RY14, P2RY2, P2RY4, P2RY6
Column: 12015_2024_Article_10716.nxml-Table_2-Murine_gene

Paper: PMC11222280
